Source: Rummagene, which extracts columns of genes from supplementary tables. Genes are given as human symbols even where the study used another organism, and not in the table's order.

Genes (7): EMG1, FADS2, GCGR, HIF1AN, MYRF, PKD2L1, TMEM258
Column: 10.1194_P071860_jlr.P071860-3.docx-3-Gene; 10.1194_P071860_jlr.P071860-1.docx-3-Gene
Caption: Supplemental Data

Genes (8): FADS1, FADS2, HIF1AN, LPCAT3, SCD, SEC31B, SNX17, TMEM258
Column: 10.1194_P071860_jlr.P071860-3.docx-3-Correlated_gene; 10.1194_P071860_jlr.P071860-1.docx-3-Correlated_gene
Caption: Supplemental Data

Genes (31): ACADSB, ADCY1, AGPAT1, APOA5, BLM, C6, CAD, CCL5, CUL2, DUSP4, FADS1, FADS2, FEN1, HERC2, ITGB6, LPCAT3, MAGI1, MAP3K14, NDUFB8, NPFFR2, PFAS, PPA2, PPP3CA, PPP5C, PPT2, PSTK, SCD, SERPING1, STX19, ULBP3, WNT8B
Column: 10.1194_P071860_jlr.P071860-3.docx-4-Gene_1; 10.1194_P071860_jlr.P071860-1.docx-4-Gene_1
Caption: Supplemental Data

Paper: PMC5408616
